Gene lists read by software from the paper's tables and supplementary files (Rummagene). Names were converted to human gene symbols, whatever the organism studied; row order is not kept.

Genes (97): ABCF1, ABHD5, ACTL6A, ADCY7, AFF3, AIMP2, ALPG, AMPD2, ARAF, ARHGAP12, ARL3, ATP5PF, BMP7, CA5B, CAMK4, CAPG, CCKBR, CHD4, CPE, CPZ, CYP2C9, CYP3A43, DEFA6, DNAJA1, EFHD1, EPHB2, EPOR, EREG, EXOC7, FEV, FKBP9, FOXE1, FXR1, GNAS, H3-3A, HARS2, HFE, HMGCR, HPGD, IL11, IPO7, KCNJ10, KIF1A, KLRC3, KPNB1, LMOD1, LRP3, MGST2, MICU2, MPP3, MSH3, MSX2, MUC1, NIPBL, NMT1, NPEPPS, NUDT4, OVOL2, PALM, PCBP2, PDIA2, PEX12, PF4, PFKP, PGRMC1, PIK3CG, PRKCA, PTBP1, RAD51C, RARG, RFX5, RIOX2, RPLP0, RPS21, RPS6KA5, SAA4, SCAMP4, SH2D1A, SLC10A3, SLC1A7, SLC26A3, SLC31A1, SSB, SSX2IP, SYNCRIP, THEMIS2, THPO, TLK2, TP53I3, TRA2A, TRAPPC2, TRDMT1, TYROBP, UQCRC2, VNN1, WDHD1, YLPM1
Column: 1471-2407-10-77-S1.XLS-Potti_et_al_NEJM_2006-Unnamed_3
Caption: the space of all genes that were represented on both the published and the U**1**  Additional file 1Supplemental table S1. Genes extracted from nine metagene signatures according to Potti et al. The table contains detailed information of the Affymetrix probe set numbers, gene names and gene symbols of the 114 genes extracted from nine metagene signatures according to Potti et al  Click here for file

Paper: PMC2843676
